Paper: PMC2947481
Source: Rummagene, which extracts columns of genes from supplementary tables. Genes are given as human symbols even where the study used another organism, and not in the table's order.

Column: zmk3459.nxml--Targeted_gene
Genes (8): SLC5A3, TNFRSF1B, CCL2, AR, SLC6A12, JUN, TNFRSF1A, OCA2
